Source: Rummagene, which extracts columns of genes from supplementary tables. Genes are given as human symbols even where the study used another organism, and not in the table's order.

Genes (33): ADA, AHCY, AHNAK, AKR1C4, ATF6B, BATF, CALML3, CDK1, CDK2, CLIC1, CRLF2, CXCL12, CYP27A1, DBI, DCLRE1B, DUSP29, FOSB, GPD1, GPN3, HOMER1, IFNL2, IL12B, IL1RN, ITM2A, LIG3, LTBR, MRPL18, MRPL51, MS4A3, NFYB, RAN, SLC10A7, ZNF830
Column: mmc1.xlsx-S2-Table_S2_Summary_of_33_recognized_T_cell_proliferation-related_genes

Genes (27): ADA, AHCY, AHNAK, AKR1C4, ATF6B, BATF, CALML3, CDK2, CLIC1, CXCL12, CYP27A1, DBI, DCLRE1B, FOSB, GPD1, GPN3, HOMER1, IL1RN, ITM2A, LIG3, LTBR, MRPL18, MRPL51, NFYB, RAN, SLC10A7, ZNF830
Column: mmc1.xlsx-S3-Table_S3_The_prognostic_values_of_TRGs_in_patients_with_HNSC

Genes (22): ANKRD44, ARL4D, ATP2A3, CCL19, CLEC3B, CPVL, CSF2, CTLA4, CTSG, DSC3, FGD3, HOXC13, IGFL1, LIMD2, LPL, ODAM, PTPRZ1, SFRP2, SH3KBP1, SPINK6, TFF3, ULBP2
Column: mmc1.xlsx-S7-Table_S7_23_risk_genes_were_screened

Genes (5): CLEC3B, CSF2, FGD3, NKX2-3, ULBP2
Column: mmc1.xlsx-S8-Table_S8_Primers_used_for_reverse_transcription-quantitative_PCR

Paper: PMC11284379
